Gene lists read by software from the paper's tables and supplementary files (Rummagene). Names were converted to human gene symbols, whatever the organism studied; row order is not kept.

Genes (10): PAGR1, NCOA6, PAXIP1, WDR82, HCFC1, KDM6A, RBBP5, CXXC1, MEN1, SETD1A
Column: v1.xml-TABLE_3-Saccharomyces_cerevisae

Paper: PMC5518792
